Paper: PMC4255987
Source: Rummagene, which extracts columns of genes from supplementary tables. Genes are given as human symbols even where the study used another organism, and not in the table's order.

Column: v1.xml-Table_1-SOX_gene
Genes (10): SOX14, SOX15, SOX17, SOX2, SOX3, SOX30, SOX4, SOX5, SOX6, SOX9
